Paper: PMC13508657
Gene lists read by software from the paper's tables and supplementary files (Rummagene). Names were converted to human gene symbols, whatever the organism studied; row order is not kept.

Column: mmc2.xlsx-BICC1-HA_MS-Unnamed_1
Genes (1889): MRPL15 YME1L1 TMOD3 DCTN2 SCML2 PSMD3 RALY EDC4 IMPDH2 ACOT13 SEC62 CSTF2 SF3B1 RPL13A AASDHPPT RBX1 MRPS18B ALDH7A1 SLC25A1 CRK EIF5A HYOU1 CAPNS1 DDX39A SEPTIN9 CNOT9 ERI3 DDB1 HSP90AA1 SLC25A13 PTCD3 UTP18 HTATSF1 LARS1 NPC2 NIPSNAP1 HNRNPU PDCD6 USP10 DNAJC2 U2AF2 MRPL37 ABCB7 NUP133 MDH1 IGF2BP3 LANCL2 GLO1 PITPNB GLRX3 MRPL44 GK APMAP ITPA NUP93 MORF4L1 BICC1 ARHGEF2 GNAI3 PTBP2 PFKM ACAT1 SNRNP70 POLD1 DNAH9 ANXA6 DNAAF5 PRIM1 MRPL38 GTF2B SNX2 CD2AP DHPS EIF1 BLVRB SDCBP NAP1L1 DBN1 ADSS2 RPL26 ACOT1 PNO1 RPS3 VDAC1 USO1 PDCD10 METTL13 TARBP1 ZNF428 PFAS PSIP1 SEC31A JPH1 CCT5 RPL9 PAICS CADM1 HELZ MTA2 RMDN3 STAT3 SCAMP1 ZC3H15 AIMP1 ARF4 AFG3L2 DHX57 NOA1 DLD CDKN2A ATP6V1E1 LONP1 HDAC1 RAB3GAP2 LAMC1 PTMA RBM25 MPDU1 IDH3B CHERP PEPD TUBB4B IMMT AP2M1 SDHA VTA1 AHSA1 DNAJC9 FASTKD2 DHX36 ZPR1 GTF2F2 EIF4A1 NOC4L EMC2 TCAF1 MRPS22 NUP153 B3GALT6 FAHD1 NTMT1 PLK1 PGAM1 TM9SF3 PPA1 TARS1 DHX9 GADD45GIP1 ARGLU1 RPL8 POLRMT XPO1 RCC1 PLD3 DDX52 ANKS3 CKM PDHB EMC7 SLC25A3 CSDE1 EIF3E EIF3C TAF2 LAP3 TM9SF4 ACTG1 CANX PRKAR2A RPL5 PSMA3 ATP13A1 VRK1 SERBP1 EXOSC4 VWA8 ISOC1 CDK4 CTNND1 ARL1 NCDN RPL36 EIF3B RPL27A NUDCD3 YTHDF3 SRP14 DTYMK BRIX1 RNASEH2A MRPS28 EEF1G RBM12 GAPDH ADH5 RPL3 IPO4 PRPS1 NDUFV2 ENAH SRSF1 LMAN2 PSMB2 RDH11 FKBP5 APEX1 ALDH1A2 MMAB TFRC SLC2A1 MCM2 DDX21 SNAPIN SRM EPHX1 AAAS RPL35A DARS2 ATP5MF RTRAF MAP1S PSMB7 MYBBP1A RBM39 COPZ1 GNPNAT1 CNBP PRPF19 DYNC1H1 TXLNA LRBA SPTBN1 PSAT1 GNPAT TRAPPC5 EIF3M SNRPA NUMA1 SEPHS1 ARL2 SDHB NCAPD2 ATP6V1B2 HINT1 ARL3 ZC3HAV1 ATP2A2 SPOUT1 CTPS1 PSMA5 TALDO1 HDGFL2 NONO STIP1 SRSF7 ABCB10 UNC45A PSPC1 PRPF6 STEEP1 LDHA ATP5MG GPKOW CDC23 HSPA14 SSRP1 FKBP1A GART COASY RBM4B RPL28 HNRNPUL2 SRRM1 PELP1 SPART TSR1 CISD2 ABCF2 KHSRP SNRPE CPVL PDCL3 ADI1 KPNA3 RPIA SUCLA2 MTPAP DYNLL1 TIAL1 DCTN4 TOP1 CAPRIN1 SSR1 PFDN5 CPNE1 CYB5R3 ALG5 IDE GAA TRMT112 OTUB1 UBR4 WARS1 USP19 SUN2 PEX19 SRRT MRPS34 RPL34 ECH1 PTPN11 FAF1 NAP1L4 CWF19L1 COX5B LRPPRC PSMC1 CAPZB EIF2S3 ALDH16A1 ZW10 MYO15A PLBD2 CCT3 NUBP2 CKMT1A COPG1 ZFR CARS2 CAPZA1 RRM1 RPLP2 CYCS SRSF9 GSK3A EPB41L4B TTK MANF ATP6AP1 M6PR UPF1 RPL27 PIN4 MRPS26 PPP1CA FHL1 EIF5A2 TXNDC5 GLUD1 STX12 HIBADH HSPA8 MAIP1 COPS5 ATP5F1A SNX6 MARCKSL1 HEBP2 NDUFS2 OBI1 VPS53 SLC1A5 ETF1 MYH14 PPP1R12A PSMD1 SRP19 IDH3A DDX39B NRDC LBR VMP1 STOML2 CTSD EEF1B2 DNMT1 UBE2M MRPL47 NSDHL PRMT1 LRRC47 SF3B3 PSMD9 EXOSC10 EXOSC5 CCT7 CCDC22 VPS26A GOLGB1 HLA-A GLRX5 SAR1A XRCC6 ANKRD17 GTF2I PGAM5 UTRN MAGOH IGF2BP1 PLP2 DKC1 TEX10 TAMM41 FAF2 MRM3 ACSL1 GNB2 COX6C PGK1 RARS2 CAP1 RPS5 RAB6A GOT2 ACACA GRB2 PRPF4 SNRNP200 NOC2L CCDC124 TRAP1 HPRT1 FTO ISYNA1 SF1 OSBPL8 ECSIT SEC22B CRABP2 SUB1 COPG2 RPL4 GPX4 SHMT2 RHOT2 CCDC47 STXBP3 NDUFB11 SND1 MCCC2 BAG5 RAD23B PABPC4 TECR EFHD2 HSPA1L EIF4E RBM26 DAP3 DARS1 MTDH MMS19 ADD1 RUVBL1 RAB2A DCTPP1 FAM120A SLC25A18 BYSL SRP72 RBM14 TRA2A EIF3D GPS1 MLEC PRDX1 DDX20 RPS24 ARHGDIA SMARCD1 CACYBP CSK AK2 H3-5 DIABLO PRRC2A RRBP1 ALYREF TSNAX DCPH1 DPYSL2 SAAL1 ARFGAP1 SRP68 MOGS ALDH2 KLC1 RCC2 RPS8 COPB2 CDK6 DPYSL3 ALG3 SNX5 KLC4 TRA2B GANAB PUF60 OGT GTPBP4 BCKDHA THUMPD1 MAD2L1 RPL15 ARF1 HELLS EIF2S1 PRMT5 YWHAH NUP214 TCEA1 RAB21 PSMC6 PPT1 EIF3F FARSB WASF2 HM13 ISOC2 MRPL21 CCAR1 PPA2 RPLP1 RAVER1 HNRNPM CUL4B CHMP6 PSMD13 PDIA6 FDPS NDUFA13 GPHN GRSF1 SORD XRN1 CLASP2 UAP1 PSMD11 IRGQ GYS1 RPS10 NDUFA10 PLAA PGD ASNS HSP90AB1 RBBP4 DDRGK1 YWHAB PSMD14 TBCE ERP44 RPL18 SH3GL1 NACA SF3A1 ANXA7 POLR2B ACADM MCM7 SMARCA4 YTHDC2 PNN CRKL ATAD3B RPL29 LNPEP RPL7 OSBPL3 DDX50 UFL1 NARS1 IPO9 PPP3CC P4HA1 SEC63 ILKAP DSTN ATP2B1 RANGAP1 ABHD10 CCDC51 ERAL1 PSMB1 EIF3K SCFD1 ACP1 TERF2IP GSTO1 SHOC2 SMC3 MYL12A CYC1 PSMG1 HNRNPH3 PPP2R5D RAB5C ANP32B GIPC1 RNF114 HMGCS1 TIMM8B NCAM1 PDIA4 PCBP2 UMPS NUP205 STAU1 HNRNPL LTA4H TBC1D15 CRYZ AKR1B1 NMT1 ABCD3 NOMO3 PTPN13 SCO2 HNRNPR BZW1 ELOB RIOX1 VCP STX8 GDI1 PRKDC MRPL28 HSPE1 TYSND1 DNAJC7 SSR4 MED15 NOSIP DCTN3 VPS35 TRMT1 CAD TXNDC17 YARS1 PAFAH1B3 TTN ARRB2 AKR7A2 PDLIM1 PDCD2L GOLGA2 MRPS15 SMC4 IQGAP1 ERO1A PLRG1 MAT2A USP7 SNRPD2 EIF4A2 SMPD4 PREX1 H3C11 GET3 RFC2 ANP32A PPP4R2 GEMIN5 PNPT1 PSME2 RTF1 SCRN3 PAWR SMARCC1 EEF1E1 CA2 EXOSC6 P3H1 CLPX RAB4A ZCCHC17 PABPN1 SF3A3 RANBP9 BPNT2 MKI67 HEATR1 SPATS2 SRPRB TPM4 PAK4 HSD17B4 TRMT10C RPL10 BLMH ANP32E KPNA2 EIF5 LRPAP1 NDUFS1 EPRS1 MRPS35 CSNK2B SMC2 TOP2B PPP2CB MCM6 GNB1 BPNT1 CHLSN RPSA HDAC2 SLC7A5 GTF3C5 STRAP EFTUD2 ANAPC7 RANBP1 BTF3L4 AP2A2 UQCRC1 COMMD3 EIF4G3 MICU1 AHNAK CNOT8 MTA1 MCTS1 MRPS27 RAN H2AC21 CYRIB LSG1 TIMM44 MYL6 CCAR2 NT5DC1 TTC1 COX4I1 SUPT5H NAA25 YWHAZ SAMM50 RECQL POLA1 MACROH2A1 EXOSC3 TPD52 CCT6A IMPA1 DPP3 CCT2 EBP DLST DHFR EZR FLOT1 MRPS9 DNAJC8 USP5 PTBP1 ACTN4 PPAT FH RPS18 SPCS2 CSE1L DCUN1D1 MRPL4 COPS4 MAP4 EIF2B3 SH3GLB2 MSH2 RPN2 DIAPH1 TYMS PDCD5 SRP9 BSG COX7C CCDC6 POLDIP2 PNP NUP50 TTLL12 CAST FUBP1 RUVBL2 PXDN COPA TRIP12 VDAC3 NRAS CPPED1 ZMPSTE24 ELP1 GNA11 MRPS5 RBM10 AP3B1 HSPBP1 FAIM GLMN MTREX ATP5MK NKRF SF3A2 TRIP11 INA RAB14 USP11 JAGN1 LRRFIP1 UBA1 MRPS25 NCAPG SART3 STT3B UQCRFS1 PLOD2 IPO7 METTL17 CUL1 BCLAF1 DDX56 TPP2 PHAX EWSR1 MATR3 TP53 P4HB COMT MRPS10 SAMHD1 CSTF3 PUS7 PSMA2 UBQLN1 U2AF1 FAM3C TXNRD1 NSF BZW2 SMARCA5 G3BP2 PANK4 SEPTIN8 ERC1 PKM ACSL3 GTF3C3 LETM1 HSPA4L GATAD2B TIGAR TRIM28 SH3GLB1 LYPLA1 AP2A1 GNAS TMX2 HNRNPH1 EXOC4 DDX28 RANBP2 GRPEL1 PAK2 ENO2 NME2 RALA HSP90B1 GSPT1 GNL3L SUPV3L1 SRSF2 CARM1 SLC25A4 WDR26 HSPA4 GBF1 NAA10 FLAD1 CCNB1 EIF1AY KIF11 PSMD8 DNM1L RAC1 ADGRA3 SURF4 YWHAQ PSMA1 SOD2 PSMD10 EIF3A SLFN11 CLCC1 MRPL9 ZC3H11A HNRNPA2B1 DLAT SMN1 FNTA TBCA GIGYF2 HDGF MYO1D NSUN2 HMMR PSMB3 DNAJB1 SRPK1 AIMP2 CTBP2 RPL12 PRIM2 CDH2 TBL2 HACL2 NIT2 NIPSNAP3A MYO1C GBA1 ERP29 RHOA RPS27 OCLN PSMD7 IDI1 REEP5 VDAC2 AP3M1 DNAJB12 SNRNP40 LAS1L YBX3 RPP30 HSD17B10 TUBB2B CAPN2 MRPL40 TMPO SFXN4 CALR FAM162A EEA1 YWHAE VARS1 UTP25 FLNB IFT25 TM9SF2 PURB ME2 OCIAD1 ZNF326 ARMC6 TOMM22 SORT1 MIF VCL SRRM2 NNT RIOK2 YBX1 SGTA FKBP4 RPS20 EMC3 CELF1 NCBP1 RTN4 RSBN1 CAPN1 THOC2 H1-2 PLS3 ASPH H4C16 TJP1 ALDH18A1 UCHL1 FASN ANAPC5 GLOD4 TAGLN2 WDR1 HMOX2 SUMO2 CLPB LPCAT1 RPL7A CPD ATAD3A PKP2 MZT2B AARS2 GHITM PITPNA G3BP1 HNRNPDL REXO2 PDIA3 PURA TPT1 ESD ATP6V0A1 RHEB RPA1 MRPS17 BRI3BP LAMP1 TMED9 ANXA5 MTARC1 RPS15A UBE2O RARS1 GSTP1 ACYP1 ELAVL2 SEC24C RFC1 CBR1 SRSF4 SLC3A2 CUL2 RAB13 ECHS1 UBE2C TUFM UBFD1 SRSF10 YWHAG GCLM EIF3G PYCR2 RPS2 STRN4 RBM42 SON EIF4A3 OGFR TCP1 UBE2I EPB41L2 MRPS21 IGF2BP2 DDX46 TOMM34 AK1 ALKBH5 PRPF8 PRPSAP2 LARP4B NDUFV1 RANBP3 PA2G4 MOB1B ANXA11 LCP1 HNRNPA0 RIF1 GEMIN4 MT-CO2 ATP6V1A RAD50 SLC25A11 CNOT3 TUBGCP2 IPO8 UBE2K UBE2V1 COPB1 HSPA5 CEP170 ATP5PO XPO6 CALD1 CNP NLE1 FANCI TRIM33 ACTR2 VAPB TLE3 SARNP TPI1 ATP6V1H MSN HMGB1 PDHX MTHFD1L RPS28 DYNC1I2 NAXE CD320 PSME1 PPIL4 H1-10 TARS2 ACOT7 PPP1R7 PGAM2 CNOT11 SACM1L PAFAH1B1 SMS RPAP3 DNAJC10 CERS2 CFL1 MRPL17 SRSF5 SYNCRIP EMC1 PYGL ARF5 MAGT1 FSCN1 PRKAR1A NSUN5 TSPAN13 SMCHD1 USP14 IDH1 RBM8A DHCR7 STX7 DIMT1 LSM12 ARL8B GGT1 DDX6 RPL13 CLPTM1 SLC39A14 UBR5 ARL6IP5 SNX1 CDC42 CPOX NDRG1 MACF1 GSS DDX23 USP39 TKT SUPT16H MRPL3 SKIC8 LARP1 DAD1 DDX24 WDR77 GALNT2 SUCLG1 TOP2A RDX TIMM29 RCN1 MRPS7 RPS21 PPP5C ELAVL1 EXOSC8 AHCY NIPSNAP2 CNOT7 PTGES3 NCLN UBXN4 SAP18 BCCIP RPL10A CUTA NT5DC2 ARPC3 DDAH1 SNX3 RFC4 GOSR1 KIF4A TMEM109 RAB7A EIF4G2 SRP54 PWP2 CLASP1 ECI2 UBE2S MRPL46 BLVRA HAX1 CCNK EIF2B1 TARDBP TOR1AIP1 PCNA HNRNPK LIN7C DUT SRSF6 NAE1 PPP2R2A MAPRE1 PSMD4 MIX23 PMPCB SLC35B2 UCK2 HOXA5 RCN2 SNRPA1 XPO5 HADHA HSPA6 RPN1 TRMT2A COPE UGDH PFN1 PTRH2 QSOX2 PBDC1 HLA-B RPS25 CNOT10 CYB5B DEK LRRC40 PHB1 MRPS2 RPS19 FASTKD4 MARK3 PHB2 SMARCC2 TYK2 MDN1 TWF1 CKAP5 NAPG EIF2S2 SLIT2 DDX17 NUDC KPNA6 EXOSC9 COX6B1 HEBP1 CS ACTR1A CAB39 SCAMP2 NDUFB10 BAX FXR2 DDX1 RAB11B UCHL5 TMX1 GDI2 NAA15 MRPS14 ACAA2 RPL19 MAP7 EEF2 CDK9 PAIP1 SF3B2 SEC11A ALDOA GRWD1 PSMA7 ACIN1 FUS TIMM50 HNRNPUL1 ACADVL GNS AKAP1 DCAKD CHCHD3 ESYT1 MESD COPS6 YKT6 DNAJB11 HADHB NPLOC4 NDUFA8 EIF6 SKP1 ATP5PB TLN1 ST13 PARK7 PSMB4 DIS3 NDUFA5 GINS1 RAB5A BASP1 MCM3 ATP1B3 PPP2R1A HNRNPF BCAP31 DNAJA3 PCYOX1 SF3B4 CHORDC1 MSH6 CBR3 GLS HACD3 FUBP3 KRT8 MRPS6 KIF2C SNX27 PRDX3 RPL37A MOV10 HNRNPA1 ERLIN2 DPM1 RPS15 AIFM1 FBL MYG1 SKIC3 RBPJ NUDT5 PABPC1 IPO5 AKR1A1 C1QBP TPM3 FANCD2 STK24 C8orf33 SNRPF PSME3 MT-ATP6 CTNNBL1 PSMA4 GOLIM4 EIF2A PGM2 KHDRBS1 CD81 RPS16 ACSL4 CPSF2 PSMB5 AKT2 IDH2 RBMX IARS1 ECI1 CSNK2A1 SAE1 NDUFAF4 IBA57 TRMT1L DHX15 ILF3 LGALS3BP SCAF8 PITRM1 DNAJC5 SULT1A1 OLA1 PPP2CA NOP2 GLA ATP5PD CTNNB1 HNRNPC ADPRS TXN GGCT FMR1 NXF1 PITHD1 GPI SEC23B NTHL1 NDUFS3 MRPS31 SEPTIN11 RBM4 ACO1 PDS5A PEBP1 ACO2 SLC25A6 ILF2 RPL18A LLGL2 MYH10 PSMD6 AP1M1 ARPC5 GSTK1 OPA1 HADH AASS XPOT NUCB1 RPA2 HNRNPD ORC3 DHX30 RAP1B MRE11 RBM3 RPUSD3 YARS2 CNOT1 CAND1 PPIC CTR9 GMPS RHOT1 FKBP8 SLK GPD2 RAB11A CCT4 RACK1 NMD3 ACAA1 MDH2 SOD1 STT3A RAB18 TRIM25 RBBP7 PRDX4 POLR1C TMEM43 EPB41L5 CLINT1 LDHB HUWE1 LPCAT2 RPS27A CDK1 RGS10 CC2D1A GTF2F1 NUP188 ELAC2 RPS6 TFG USP9X DBNL PDCD4 MAP2K1 TOMM40 MYH9 GTPBP2 HSPH1 ACOX1 PDCD6IP BUB3 DDOST KPNB1 NPEPPS CPSF6 CHCHD4 PIN1 SEC61A1 TMCC3 NUP210 IRS4 ACADSB GSR LAMP2 EXOSC1 RAB8A PFKP TRIP13 SLC29A1 GALK1 BAG6 ACTBL2 NXN PTPA LMNB2 COQ8A ARPC4 ABCE1 NUDT19 RAB10 HSPD1 SRI CORO1C CNN3 NUFIP2 SFPQ MAVS THRAP3 EIF4G1 RRP1 SRSF3 PM20D2 LARP4 RPS9 PSMC4 RPL35 PLOD1 DDX19A HSD17B12 VAPA RTCB UFC1 LSM14A MRPS23 RPS4Y1 CLIC4 TMCO1 EIF2B5 NSFL1C SET NUCLEOLIN CCT8 GRHPR HCFC1 WNK1 PMVK DCAF7 UBE2L3 STMN1 KRT18 SBDS HMBS DHX16 CLTC NUP155 IFIT5 ATXN10 PLIN3 SUMF2 RAB35 SSBP1 EIF3L DRG1 TUBA1C ASCC3 ALDOC SSB DENR GNG5 SEC23IP CTTN AKAP12 MRPL11 ABCF1 MGST3 RFC5 PPP1CB TXNL1 GTF3C1 SNW1 TNPO1 ARCN1 CKB GOT1 DCXR ACBD3 RPL36AL NAA50 MAP2K2 KIF5B MCM4 RNPEP HK1 DDX42 TRAPPC10 MMUT ARF3 ETFA TBL3 CTNNA1 KARS1 SIGMAR1 PPP1CC RNH1 RAD23A EXOSC2 SRPRA LRRC41 CPNE3 HSPA1A HEXA POLDIP3 TCERG1 SLC25A10 CHD4 CBX3 SLC30A7 ATXN2 MRPS11 DDX47 SHTN1 MTCH2 AP1G1 RPL36A METAP2 PDXDC1 UBQLN2 PSMD12 EIF3I FLNA SFXN1 PSMB6 ATP6V0D1 ATP5F1B TUBG1 NCKAP1 USP15 VAMP3 OAT IQGAP2 PSMD2 HDDC2 CASP3 CLUH TPR PDLIM5 IGF2R PGM3 TMED10 SEC23A PLSCR1 FAM120B PKN2 TWF2 NADK2 CSNK2A2 RPS14 ARMC8 API5 FARP1 HMGB2 RTCA PGRMC2 TBCB NUCB2 SETD3 FDFT1 XRCC5 CDC37 PARP1 KCTD12 RPS12 TCOF1 ATXN2L ANXA1 RRP1B CKAP4 ACAT2 TUBB8 PSMC2 ETFB AQR MAT2B SNAP29 PCNP PMPCA CUL3 KTN1 PAFAH1B2 DHX37 FKBP3 IARS2 KIFBP NDUFA9 EEF1D FXR1 CAPZA2 AIDA TFAM BCO1 CAT GCN1 NDUFS8 SMU1 SDC1 BROX CTBP1 WDR82 EMD MRPL14 TRIM21 IRF2BP1 CDC5L TRPV2 COLGALT1 HNRNPA3 RPS26 TOMM70 RPL14 F11R NHERF1 SMC1A TACO1 SEC13 SLC25A24 IKBIP NAMPT ZCCHC3 NUP54 FYN LMAN1 INF2 TSN PCID2 PEX14 SPTAN1 ACTL6A PREP TXLNG SNRPB DDT ASAH1 NUDT21 BTF3 LMNA SERPINH1 PSMC3 MCM5 TES ATIC TELO2 UBE2N SCARB2 CPSF7 DNM2 ACTR3 TNPO3 YTHDF2 CDC27 KCTD15 MYO1B CNDP2 PYGB SYMPK PRKCSH KANK2 G6PD LRRC59 HMGB3 AP2B1 PHGDH NASP AP3D1 H2AC12 BOLA2B ATP1A1 EBNA1BP2 PGRMC1 XPO7 OGDH ADK ACLY BAG2 PPIA PSMC5 TJP2 MRPL39 CUL4A TUBA1B XAB2 PRDX2 TRAPPC3 SARS2 IRF2BP2 AGPS RER1 MPST UGGT1 DLG1 PES1 RPL31 NPTN PRDX6 RPL21 WDR18 EIF3J ME1 RAB1A RPL38 KDM1A WDR36 SAFB HARS1 FARSA UBE2D3 TST LUC7L CMAS ACTN1 DYNC1LI1 RO60 NDUFAF2 EIF3H NDUFA12 NEK7 CASK SYAP1 SUGT1 EIF5B PFKL SCP2 UROD XRN2 EIF4B AARS1 DNAJA2 GOLM1 SLC25A12 ITGB1 PPM1G PPIF MARCKS ANXA2 RPLP0 RBM28 DDI2 MAP1B LAMB1 UBA2 NCSTN RAB1B APOO PPP1R14C STK26 LUC7L3 NME1 VAT1 RRP12 LIG3 TPD52L2 EPB41L3 LUC7L2 TUBB6 SCAMP3 GFPT1 PSMA6 KLC2 RHOC FEN1 ALDH3A2 ENO1 MICU2 MAPK14 SHMT1 ADSL LRWD1 AGK NAPA CD9 OXCT1 DNAJC11 PGM1 LYPLAL1 PDHA1 PPIB ACTC1 STUB1 NT5C2 H2BC26 PRKRA EIF4H CDK5RAP3 MRPL12 ALDH5A1 APRT NPM1 HBS1L CLIC1 SGPL1 UBAP2L MRPL19 KIF2A PPP6C PSPH

Column: mmc2.xlsx-BICC1-HA_MS_Cell_Adhesion-Unnamed_1
Genes (75): KTN1 MYL12A DHX9 EPB41L2 UTRN MYO15A CTNNA1 KANK2 CORO1C MACF1 PFN1 SPTBN1 CAPZA1 IQGAP1 ACTG1 SETD3 MYO1D FSCN1 ARPC4 ARPC3 GTF2I TPM3 CAPZB CFL1 TPM4 XRN1 PDLIM1 CNN3 AKAP12 TLN1 ATXN2 MYO1B SMARCA5 CDK1 SPTAN1 TJP1 ARPC5 PRRC2A NUP93 MYO1C PLS3 ACTR1A SMARCC2 CAP1 MYH10 SMARCC1 CAPZA2 ACTL6A MYL6 VCL MYH14 DLG1 UNC45A ACTN4 ACTN1 FLNB ACTC1 TWF2 DSTN SMARCD1 ACTR3 LCP1 WDR1 BICC1 TWF1 ITGB1 ACTR2 TJP2 SMARCA4 ACTBL2 RANBP2 ENAH MYH9 PDLIM5 FLNA

Column: mmc2.xlsx-eRIC_Tissue_Hentz_Lab-Cell_Adhesion_Proteins_from_BICC1-HA_MS_Enriched_in_kidney_and_liver_enhanced_RNA_interactome_capture_eRIC_dataset_Perez-Perri_JI_et_al_2023_p_0_05
Genes (32): AKAP12 VCL MYO1D SPTAN1 SPTBN1 ACTN1 MACF1 KTN1 FLNB CFL1 GTF2I CAPZB ITGB1 WDR1 ARPC4 IQGAP1 EPB41L2 FLNA DHX9 CORO1C LCP1 CAPZA2 TWF1 ACTN4 PLS3 MYH9 TLN1 PFN1 CTNNA1 BICC1 MYH10 PRRC2A

Column: mmc3.xlsx-AAPs-Curated_List_of_Actin-Associated_Proteins_AAPs_from_Various_Sources
Genes (403): SYNCRIP CORO1C SART3 MYBPC3 SPTBN4 ARPC3 ACTR3C SIPA1L3 CRACD IQGAP1 MYO1D ACTC1 MYH2 SPEG ZC3H7B XRN1 DVL3 DDX5 TPM2 ACTA2 PCARE MYO10 NUMB DCTN2 STAU2 FMNL1 MYL5 ACTN1 PCBP2 GCN1 ACTG1 SPTAN1 ARPC2 ACTR10 CTNNA1 MYO9A ALMS1 CGN FLNC PPP1R10 MYO9B ZYX VEZT SVIL UBB CARMIL2 MYO15A TMOD1 CAPG FRMD4A ARHGAP31 HSPB1 CAP1 ARPC4 ITGB1 LRRC47 ACTL6A PFN1 ACTG2 TPX2 MYO3A MYH9 BCAR1 TLN1 MYL7 PALLD MARF1 ANKRD17 PDLIM5 TLN2 UTRN CAP2 RPS20 HNRNPL NOP56 ACTR3 MYL11 ACTN4 KTN1 RPS9 DHX9 ACTRT2 SETD3 SNRPD3 MYO18A POTEE MYO6 TRIP6 DGCR8 SMARCA4 ACTR2 SMARCA1 SMARCD2 FLNA CARMIL1 ACTR8 VIM HSPA5 MYL2 TJP2 CTTNBP2NL CDC5L DDX41 ABL2 MYL12B MIB1 ZC3HAV1 LCN1 GSN NHS CALD1 USP6NL MYL9 DOCK7 TNS1 ATXN2 CFL1 NUP93 EPB41L2 MYH13 MYLK4 WDR1 TRMT1L MYO15B DMD CSRP1 SPIRE2 SCRIB PLEC POTEJ ENAH BRK1 PCBP1 LUZP1 ACTR5 MYRIP POF1B ANLN SMARCE1 ARHGAP32 ACTRT1 FLNB ACTR1B LATS1 XIRP1 HSPA8 C4BPA TWF2 CGNL1 ABL1 ACTL10 CLMN HNRNPR HNRNPH1 RANBP2 DCTN4 TNRC6A FXR1 MYO18B SMARCA5 CAPZA1 EVL UNC45A WAS RGS11 RPS11 NEXN MYO1C MYH10 KHDRBS1 MYH1 MATR3 CORO2A CARMIL3 VILL FSCN3 DMTN HNRNPLL MYH4 NHSL1 HNRNPM KHSRP INKA2 SMARCAD1 PAPOLA ACTA1 PEAK1 PHLDB1 RPS26 KIF23 SPTBN5 VIL1 ACTL8 ACTRT3 ELAVL1 PRKDC SPTBN1 FMN1 MYH15 SYNPO COBL DLG1 MYO5C CORO6 SPEN SRSF7 SHROOM4 INKA1 MYL10 COL8A1 WASL CORO1A SLC4A1AP MYO1F ACTL9 SPIRE1 LIMD1 MYO7B PPP1R18 SMARCC1 PHACTR4 SON MYBPHL DLG5 TPM3 KPTN PLS1 MYH7B AFAP1 ARPC5 POTEI MACF1 MYL6B LMO7 ACTR6 SPTBN2 XIRP2 GTPBP1 MYBPH PRRC2B RC3H2 PTK2 IGF2BP2 ARPC1A SRBD1 FMNL2 SAMHD1 SMARCD3 FMNL3 MYBPC1 CAPZB MYH14 DROSHA CCDC102A HAUS6 RAI14 WDHD1 PTBP1 FUS MYO5A EIF3D TWF1 PHACTR3 UNC5B TPM1 PLS3 MYLIP TRA2A CNN2 MYO1H AKAP12 MYO5B CRIP2 FERMT2 FBLIM1 SYNE2 SPTA1 DCTN5 MYH6 DDX3Y ESPN FLII CORO7 EFR3A DSTN MYO19 AIF1L ARHGAP21 SIPA1L1 ACTN2 RBBP7 MYL3 MYL4 ACTL7A SPTB SMARCD1 VASP MYL6 MYH7 SMARCB1 CCDC88A FAM120A PDLIM7 MYLK2 UNC45B ANXA1 ACTL6B ACTR3B ACTB SMARCA2 PTPN12 MYL12A TNRC6B LZTS2 MYLK TPM4 PXN CAPZA3 MICALL2 MYO1G LIMA1 SORBS1 GAK MYH3 TRIOBP MYH11 POTEF TNS3 MYL1 PPP2R3A PRRC2A MPRIP SH3YL1 STAU1 MYH8 MYBPC2 COTL1 SMARCC2 SEC16A ATG2B TJP1 MYO16 FSCN1 MYO1A FSCN2 SEC24B ACTR1A ACTBL2 ARHGAP22 GTF2I SMARCAL1 MYO3B RBMS2 ACTN3 HSPG2 DST KANK2 FBXO30 AVIL CAPZA2 MYLK3 VCL SCAF1 EIF6 ZDHHC5 MYO1E SRSF10 TESK1 MYO1B PHACTR2 RAPH1 EPHA2 DAPK3 RPS6 LCP1 SYNE1 CDK1 EEF1A1 ACTL7B FMR1 MAP2 RHOQ UBAP2 TESK2 CWC15 CNBP TMOD3 DDX17 CORO2B LPP ARHGEF17 RSL1D1 MYO7A HNRNPF EXOSC10 TRA2B IGF2BP1 APOBEC3H FMN2 CNN3 PHACTR1 PDLIM1 CORO1B

Column: mmc3.xlsx-AAPs_KOs_DEGs-Common_AAPs_DEGs_PC1KO_vs_UCL93_and_BICC1KO_vs_UCL93_p_0_05_Cell_Adhesion
Genes (291): KHSRP SYNE1 TPM2 ANLN HAUS6 PPP1R18 TPM1 ACTR5 MYO9A SPTAN1 ARHGEF17 ACTBL2 SHROOM4 ACTR3 PDLIM1 EPHA2 COBL RSL1D1 ARPC2 LPP PAPOLA XRN1 DDX17 CAP2 SPIRE2 FMNL2 HNRNPR NUMB SMARCD1 AIF1L SMARCA1 SMARCD2 SPEN PHACTR4 KIF23 DVL3 FLNB TWF1 CAPG MYO5C SIPA1L3 CORO1C AKAP12 CORO2A CORO6 MYO5A ZDHHC5 RHOQ VIM PHLDB1 PFN1 PTBP1 CORO7 MYO1F DOCK7 SVIL TWF2 CWC15 ZYX ITGB1 ACTN1 MYO1C CORO1A HNRNPF ARPC3 DCTN5 SLC4A1AP SCAF1 CAPZA1 DAPK3 CNN3 NEXN MYL6 FMN1 CNBP DDX41 PLEC SPTBN4 UBB MYO1B ARPC5 PHACTR2 TNS1 ACTR6 HSPB1 ACTG2 LCP1 TNRC6A PPP2R3A HSPG2 ACTR3C RPS9 DDX5 SCRIB ARPC1A USP6NL CTNNA1 TJP2 FBLIM1 FMNL1 CARMIL2 HNRNPM NUP93 ACTR10 CAPZB MYL5 UBAP2 CDK1 ACTN4 MYO5B MYL6B TNRC6B DHX9 SMARCAD1 SPTBN5 IQGAP1 CSRP1 GTPBP1 TPM4 MYO19 FMN2 SAMHD1 TRA2A ZC3H7B PTPN12 LRRC47 WDR1 VEZT FXR1 CNN2 HNRNPH1 PLS1 DLG5 NHS RPS20 RPS26 FLNC FSCN2 ACTL6A PRKDC SRBD1 TMOD3 CORO1B VILL MYL9 SETD3 PHACTR1 COL8A1 MYO7B CARMIL1 SMARCD3 IGF2BP1 SMARCB1 LIMA1 KPTN UNC45A MYL12B WASL MACF1 PRRC2B LMO7 MYL3 GAK SMARCE1 LATS1 MARF1 SRSF10 SMARCA4 MYL12A NHSL1 MPRIP MYO18A DST ACTG1 CRIP2 FLII MATR3 FLNA DMD FMR1 ATG2B SYNPO PEAK1 ENAH DMTN HNRNPL CDC5L MYH9 CCDC88A FRMD4A SPTBN2 KTN1 ANXA1 ANKRD17 MYO15B TRIOBP BCAR1 ABL1 SRSF7 PPP1R10 ACTA2 ALMS1 ARHGAP31 PCBP2 EPB41L2 CTTNBP2NL RC3H2 ACTL8 DSTN RPS6 MYH3 CALD1 PRRC2A ARHGAP22 TJP1 MYO10 UTRN DDX3Y TNS3 WDHD1 SIPA1L1 PLS3 PALLD FBXO30 EIF6 TRIP6 MIB1 DLG1 ZC3HAV1 DCTN2 CGN CGNL1 FSCN1 EVL SPEG TESK1 SMARCC1 CAP1 CFL1 SART3 VCL MYO1E COTL1 TRMT1L RAI14 EIF3D CAPZA2 ACTR1B MYO9B SORBS1 FERMT2 IGF2BP2 RPS11 INKA1 UNC5B LIMD1 NOP56 HNRNPLL TLN2 RANBP2 PDLIM5 ARPC4 KANK2 PCBP1 MAP2 ELAVL1 ACTR1A VASP ACTN2 SYNE2 LZTS2 CLMN ABL2 ACTR2 PDLIM7 PXN TLN1 FAM120A TPX2 RAPH1 RBMS2 SPIRE1 SEC24B DGCR8 MYO6 SEC16A MICALL2 SYNCRIP SMARCC2 SMARCA5 ARHGAP21
